Source: Rummagene, which extracts columns of genes from supplementary tables. Genes are given as human symbols even where the study used another organism, and not in the table's order.

Genes (338): SLX4, FIGNL2, RBM12, CORO6, DAPK1, PTGES3L, PAK1, CCNDBP1, PPP1R3F, DDX25, USP9Y, SEC16A, DNAJA1, PPIP5K1, IPO5, FGD1, PCBP3, LRRC28, NUDT11, TMPRSS9, B3GLCT, OGFOD1, CBX8, CCDC157, CAMK2G, GAS6, DIRAS1, CBFA2T3, KCTD4, CEP170B, HABP4, TM6SF2, SEZ6, TCEAL1, SULT1A1, NMRK1, SOHLH2, PCSK1N, NDFIP2, ENTPD6, MAGEE1, PTGR3, COL5A1, CBLN1, IRGQ, ARHGEF25, SCYL1, CYP24A1, ZNF830, CRIP2, GALNT18, TCF25, SNAP29, MATK, FAM24B, CCNF, SYNGR4, TOP6BL, PIP5K1C, CHRNA4, KCNMA1, TANGO2, TSC1, GALC, NOB1, VPS39, RFPL2, MANSC1, ZNF287, CRHR1, NONO, WDR45, ATP6AP1, MEI1, ATP9A, LRRC37A2, CSNK2A2, M6PR, SSTR3, LGMN, RFC5, PWWP3B, GID4, ZSWIM4, SLC27A4, TBC1D13, KCNJ12, GRB2, RAD23A, ADAMTS13, LIN52, ZDHHC5, TOLLIP, CAPRIN1, SYTL2, LMO1, PPP2R2D, TMEM121B, ZNF324, DPP3, NAPG, TUBGCP5, UBFD1, SLC35E4, HSPA8, WBP11, CACNA1C, RNF121, ZNRF1, REXO1, DBNDD1, IL17RA, GDAP1, MYO5B, MAB21L1, ZNF512B, SLC23A2, DPYSL4, GPR137C, CRABP1, RABL6, RERG, ERCC6L2, SUMO3, DUT, COL6A1, SERGEF, TMEM97, TM9SF2, MBTPS2, EIF5, TMEM117, C12orf43, SIRT4, MICU1, C1GALT1C1, SYT5, RUSF1, ATCAY, CRB3, GLRA2, TIMP2, CAPRIN2, RNF113A, LEO1, ARL17A, CABLES2, LPCAT4, CATSPERG, ZSCAN29, ZNF208, RAD23B, ALKBH5, FKBP1A, TAC3, FOXRED1, RAB22A, MOCOS, NEUROD2, ASGR1, C11orf68, ZSWIM3, MAGED4B, DHPS, RAB9B, BICD1, MRM3, OSBPL8, NALF1, TPX2, NELL1, ADAMTS10, RTN1, CTXN2, CMAS, SF3B2, ACE, GABRA5, HACD3, FDX2, PSMD3, CLCN4, CAMKK2, SEH1L, CPEB1, SART3, CALM3, C10orf95, CDS2, ESRP2, ADRA2A, CDIPT, TMUB2, NXPH3, TMEM179, MZT1, SLC22A17, NKX1-2, TACC2, RTL10, RAP1GAP2, BRSK1, EPN3, COASY, CIPC, CATSPERZ, DHRS11, SYT1, CACNG4, PTGES3, KLLN, ZNF222, TRAP1, PPP1R13B, PDE2A, ENTREP2, PACS1, DCAF4, PANK2, POMT1, EFNA2, SLITRK4, HSDL1, AKAP11, FBXO27, GRIA3, GTSE1, FKBP4, PTGIS, NDN, RPTOR, FOSB, PYDC1, GAD2, SCG5, ARHGAP20, LOC102724594, BCAS4, CLSTN3, MINK1, PSMD13, NPAS4, RAD21, TMEM8B, CDKL1, SIM2, STK35, HTR7, ZNF668, ZKSCAN2, RAB18, GRAMD1B, ANKRD26, FOXK2, KSR2, ZFY, KCTD14, NARS2, TMC2, XRCC1, NPAS1, SIX4, ANKRD24, ABCA3, EPB41L3, TSC22D3, LYSMD4, PTPRM, NOMO1, ARSG, TERF2, C16orf95, ATF5, CDC25B, MCU, MRPL10, PJA1, RTL5, SH2D3C, ACTN1, RTN4RL1, RNF215, ANGPTL6, CTXN1, OR2C1, TBC1D24, G6PD, CDKN2D, NUDT4, JPH3, PKP3, GALNT9, VCPKMT, SEMA6B, COPB1, ESRRB, KBTBD6, MAST1, PIGT, HYOU1, GNG3, PRSS3, HCN4, SUPT16H, ALKBH8, PCSK2, ZFP28, EFNB2, SLC16A7, RABGGTA, LYSMD2, SLC35E1, ZWINT, ARPP19, CSNK1G1, FAM110A, DET1, SLC5A3, USP22, KCNAB3, ARG2, TPSB2, SLC37A1, PELI3, RPS6KA5, PTPN5, ALPK3, MOSPD1, HDX, FBH1, TENM4, MAPT, NEURL4, ZNF780B, TOX2, SVOP, TP53I11, SNAP25
Column: elife-70779-fig8-data2.xlsx-Raw_enrichment_results-Unnamed_368
Caption: of the adjusted p-value of each term. See also Figure 8—source data 1 and **Figure 8—source data 2**  Enrichment results of the genes in the consensus module (colored ‘turquoise’)

Genes (338): NF1, ZNF223, FAM117A, MPP7, DOC2B, ZFR2, SLC43A2, ATRX, CSNK2A3, LTBP2, ZNF106, PEX26, DTWD1, ZNF470, LYSMD4, KLC2, SLC2A6, WFDC1, RNF24, SGSH, CCDC144A, CAMKK1, RAB40B, ISM1, MAP1A, GIT1, RERG, CDON, XIAP, ST8SIA1, DUT, C1GALT1C1, ITFG2, ENOX1, ADAMTS13, SIK2, KCTD14, NSF, AP3M1, NDRG4, CITED1, CHRNA5, AARD, ZNF57, ESRRA, SNX32, ARHGEF17, GOLGA8H, PYDC1, DLG4, NUP93, CILP2, CCNA1, SLC38A6, ZNF91, SHD, CCDC188, SPATA7, DRG2, CELF2, AP1G2, ZFYVE1, DCTN5, ZFP64, ACSL4, WNT3, SAMD10, PDYN, MAGEL2, TNFRSF13C, VPS11, DENND5B, KL, PDXDC1, BORCS5, GNPNAT1, UBE2R2, SGSM2, GABRB3, NAP1L3, PIF1, GALNT16, GPR68, STK24, OSTF1, CTSA, NYNRIN, ZNF843, HS3ST4, NGB, PLEKHA1, EEF1A2, CARM1, STK32C, CDK20, PKNOX1, ANKRD42, LIG4, FKBP4, CLMP, NOS2, CHAMP1, ANKRD26, GID8, PLA2G15, ZSCAN29, ATL1, TMOD2, ZBTB45, LRFN1, BRSK2, DPP3, DNM1L, NACC1, AQP7, MCU, GLE1, SUDS3, GABRG3, NTN4, FBXO31, EIF1AD, PDE2A, ADAT1, OR13J1, ABRAXAS2, ZDHHC13, RAB9B, PRDM11, UBE2I, PSMD3, ST6GALNAC6, MRM1, ELFN2, SPTY2D1, TRIM66, LRRC56, PABPC1L2A, LIG3, MBD1, BAIAP2, GNG7, AP3B2, TENM4, CACNA1G, ELAVL1, PKP3, ACOT9, CORO1C, SYN3, VAPA, P2RX6, RAB18, NRIP1, GRIN2D, VMA12, PNPO, RTL5, DOLK, DKC1, APC2, POLE, ATP6V0C, SYT12, VTI1A, HEATR3, RNMT, SLC66A2, ACVR1B, CKMT1B, KCNH6, ADCY9, ADARB1, PGBD4, NMRK2, TRMT61A, KIF11, AP1S2, ACOT8, RNF34, FBXW9, RAB2B, PALM3, MLX, ZDHHC24, SLC2A14, CANT1, OPA3, OSBP2, AHNAK2, GNAS, GATC, CHGB, MAGED1, HLCS, PPP6R1, NAB2, NELL2, CCNF, IFIT1, OLFM1, RNF215, MIEF2, NEXMIF, MED26, ZNF780A, MC1R, NUDT10, MATK, TRAP1, TBC1D8B, POLR3A, PI15, UBE2D1, NPTN, BBC3, RUNDC1, TIPE1, CHAF1B, MAPK6, MAGIX, ECD, CTU2, DCLK1, ZFP91, DIPK1B, KCNK15, UBE3B, GABPB1, ZNF778, IRF2BPL, IRGQ, SIX4, ERICH6B, OR7D2, MYZAP, TAOK3, ADNP, TMEM74B, GABARAPL1, GDI1, TDRD9, ADAD2, GNAL, TEDC2, ZNF668, SLC9A6, DLGAP4, NALF2, OTOGL, TMEM200C, COL6A1, TNK1, ZNF597, FJX1, KLF5, WDR74, CALCA, PRIM1, ALG8, MSL3, CDS2, CDKL1, TAFA2, NTRK3, LRRC37B, KBTBD7, C10orf88, FHOD3, ANO5, USP27X, ATXN7L3, C17orf107, CEP170B, CERK, CAMKK2, ARL17A, EXOSC6, ZNF285, COG1, DCT, RBM23, KCNC3, KCNJ12, GGN, IL11, SPATA2, CERS3, PCCA, PLK5, XKR7, TUBB4A, NIPA2, RAPGEF1, STRN4, RDH11, MAP2K1, CACNG1, PELI3, SCN3B, SPOP, ME3, PHLPP2, TIRAP, GJD2, PTPRO, EVPL, ALOXE3, SLC68A1, MAGED2, CD276, ZGLP1, POLR3F, ELMOD1, ARVCF, FAM156A, SYT1, ZNF711, PYGB, DOK5, RAD23A, GLCE, ZNF367, SLC35A2, MSL1, MESP1, NOP56, CHGA, TMOD1, KRABD5, PCNT, AJM1, PACS1, AFF2, AP5S1, ABITRAM, EIF3C, KLF16
Column: elife-70779-fig8-data2.xlsx-Raw_enrichment_results-Unnamed_369
Caption: of the adjusted p-value of each term. See also Figure 8—source data 1 and **Figure 8—source data 2**  Enrichment results of the genes in the consensus module (colored ‘turquoise’)

Genes (337): SLC38A6, SIM2, UBAP2, FAM168A, NUDT10, RTN4RL1, AARS1, CDC6, THRSP, TANGO2, ZNF559-ZNF177, GRK2, DBNDD1, CHORDC1, CSNK1G2, SLC6A4, PTPRS, LIN7A, RAD51D, OSBP2, PGBD4, SYT4, PPM1H, PPP1R3E, ZNF335, FSD1, PGAM5, GALR2, TMED8, TAMALIN, IL17RA, ZDHHC24, LRRC57, LCN15, TUBG1, SOHLH2, RNF24, INSC, LRRC4C, TVP23B, CST6, AMN1, ALDH1A2, EXOC6, BCL2L10, ECD, CDT1, MMP21, MESP1, CDH8, PHOSPHO1, MSL1, ZNF317, HES7, MEIS2, EIF4ENIF1, BAIAP3, NBR1, EEF2, SETX, ACTR5, PRSS36, RBBP9, ZNF416, AHNAK2, ZNF267, NOS2, CAMTA2, MNT, TOX4, NACC1, MTHFD1, TRIB3, VWA8, EIF2S3B, WIPF2, MTFMT, DYRK1A, NSF, PLD6, CHMP1B, CHGB, BMERB1, PDPK1, SYT13, KLC2, FAM133A, RUNDC3A, PAK3, MAPK6, RBFOX3, PTPRA, BOLA2, NDN, MASTL, TRMT6, SPRED3, PGK1, FAM117A, TUBGCP5, PTPRM, NANP, TNPO2, RPRML, C2CD2L, JPH3, UCHL3, NAPG, RPGRIP1L, FDX2, NBEA, MOB2, ZWILCH, GSG1L, UBL4A, ZNF843, MAGEE2, NCBP1, APP, ALG12, WAC, SLC26A11, TMEM245, UBE3B, ME3, HOMER2, MYO16, PEX26, FAM24B, PRKACA, PLK5, DNAJC5, RHNO1, ZNF180, TADA2A, GNE, MPP1, DCAF12L2, SRRM4, C2CD5, YIPF2, PSTK, MPP7, SLC39A9, BMP4, PRKCB, LSM14B, BRSK1, ACSL4, EIF5AL1, NRIP2, EEF1A2, TLE6, AFF2, CBLN4, TTC8, MYO15A, SIAH3, KIRREL3, MESP2, TIMM50, CA10, CREBL2, PPFIA2, SYP, GPR173, SPIN1, KAT7, CNIH2, RTN3, CYTH2, ZNF519, UPF2, SYTL2, SPTAN1, IGSF22, SLC25A15, CABP1, TASP1, C11orf68, DCC, ZNF628, FDXACB1, ACTN1, RPUSD4, DGCR6, CERS3, SLC35F2, HABP4, MEIS3, TM2D3, SPTBN2, EXT1, PWWP2B, SEPTIN3, NELL1, IRS2, GINS1, SERP2, RTN4R, SLC5A2, PBX4, CENPN, FGF14, LZTS3, CD276, PANK1, CKMT1A, PABPC1L2B, PDXP, KDM2B, ZNF503, CCDC47, ZNF235, DMXL2, SOHLH1, MEAK7, CYP1A1, SLC38A1, SLC35G6, SMARCA4, PWWP3B, PPIP5K1, DLG3, TMEM179, FKRP, PIP5KL1, RIOX1, PTPRO, PRPS2, TMEM38A, RAB37, ZC2HC1A, SLC7A6, ADAMTSL2, SLC2A6, CCDC86, STK35, KIF23, PSMD12, ATL1, NOVA1, PPP1R13B, DTWD1, CPNE7, SIAE, SLC2A3, MAPK1, CIAPIN1, YBX2, TM9SF4, MAGED4B, NARS2, RBFA, TUBA8, JAG2, TM9SF2, DMWD, IFT38, TFAM, GIT2, CIPC, TCEA2, ATP2A3, AQP3, USP47, REXO1, PCBP3, FANCF, JPH4, KCNG1, ADNP, LMNTD2, FBXW5, YARS2, GRIA3, PLEKHA5, ACTR1A, LRRC56, PVALEF, ADCY9, RFK, FOXRED2, GARIN5A, DCLRE1A, ZNF681, NEXMIF, TNFSF9, LRRC37B, SLC12A6, ZNF219, WNT3, RLIM, NRIP3, ENTREP2, USP51, RPH3AL, PTPA, RPS6KA4, PALM3, NIN, ZNF821, TAC3, SARM1, DPP3, NUDT11, DNAJA3, DIRAS1, RBBP7, IDS, FKBP1A, NXPH4, B4GALNT1, U2AF1, OTUD5, PSMD11, CHRNA3, PCDH19, CLUL1, RNF34, TUBGCP4, AMDHD1, CYP24A1, DZIP1, TMEM97, ESRRB, MOAP1, DNAJC9, EIF2S3, CCDC88C, TBC1D24, RIMS4, ZSWIM3, TTC9B, ATCAY, ARHGEF17, GRAMD1B
Column: elife-70779-fig8-data2.xlsx-Raw_enrichment_results-Unnamed_370
Caption: of the adjusted p-value of each term. See also Figure 8—source data 1 and **Figure 8—source data 2**  Enrichment results of the genes in the consensus module (colored ‘turquoise’)

Genes (340): ANKRD13D, LCTL, ARHGEF7, ST8SIA1, NAALAD2, SPPL3, ABCC1, UBAP1, CAMSAP3, NUDT11, SRPRA, TRMT6, NLK, FAM171A2, KRABD5, PRDM15, ARHGDIG, AMIGO2, BEAN1, NSMCE3, MACROD2, FTO, ZG16B, IPO7, GALNT16, TRIM69, PLCB1, RMC1, SPATA2L, SMPD3, OCRL, ALG8, MED9, CSNK2A1, CTSF, NUDT14, ZCCHC12, CHMP1B, NEURL4, FAM156A, CDIPT, NEDD4L, ATP6V0C, C11orf87, ELK3, ARVCF, SLC6A15, RABL6, SPRED1, AGAP2, RHOT1, GSPT2, DPH1, DGCR6, PDK3, CALM1, COL6A1, ACOT4, GIT2, PRKACA, PPP1R16B, NRGN, ELAVL3, DNAJC5, SLC8A2, HTR2A, ANO5, TPX2, TMOD1, FAM163B, SAMD12, RAB39B, ASB6, PTPN5, DUSP14, HSD17B12, RASSF7, CCNP, DCX, SPIN2B, BCO2, NPTX1, PPP3CB, ANXA11, BCL7A, PAK3, SLC16A8, PYDC1, MPPE1, STMN2, NETO2, SBK1, SNRPN, KRT23, FSCN2, ZER1, SS18L1, KAT7, ADAMTSL2, ME3, BCAT1, CTU2, KIF20B, CREBL2, REM2, DKK3, RASGRP2, LGMN, KPNA2, SENP8, NF1, MIEF2, NMRK2, ZNF726, ASB7, PLEKHD1, VAMP2, PLCB4, RUSF1, INSM1, RAB12, ADGRL1, VMA12, RNF157, WAC, R3HDM2, GNB5, TMEM35A, YWHAH, TOP6BL, FAM168A, RASL10B, FOXJ2, ADAMTS5, DHRS2, LYSMD2, MOV10L1, MPND, ZFP64, FADS6, ARL4D, VSTM5, GDPGP1, SVIP, CUL2, KLF16, TSPYL2, EPN1, CCNA1, ZBTB7A, B4GAT1, NOP56, TUBA8, UNC119, CACNA1F, DOC2B, NANS, OR7D2, CMIP, SIN3B, LPCAT4, DYRK1A, RYR1, SAMD15, TIMM29, MAST1, TBC1D8B, EIF4ENIF1, PRNP, RAB35, HLF, MESP2, SLC12A5, TP53BP1, PSMD7, SLC27A2, AP1S2, G6PD, IRF2BPL, LOC102724594, KBTBD7, LMO7, SFXN2, KIAA0513, ATP2A2, ZNF682, CEP170B, LMAN1L, IRS2, ZMYM3, MRPS16, TENM4, SUPT16H, TSC1, SLC35C1, NIN, NOL6, CYP26A1, SCN3B, CIT, TCF20, TDRD9, KPNB1, RASGRF1, CBX8, ZDHHC24, KCNMA1, NR4A1, DNAAF9, CDKN2D, USP10, SAMD10, MAGEE2, RAB18, DNAJC9, PRR14L, PKP2, FAM117A, KCNG1, NPAS1, SEC23B, PCDH19, POLR2A, CDC6, BTBD1, KLK5, PAFAH1B1, MYPOP, RTN4R, TEX30, SLC22A17, PLEKHA5, SF3B2, C11orf58, THOP1, ERICH6B, POLR1E, CACNG3, IER2, UBOX5, RRP1B, XIAP, RAB6A, MPHOSPH8, CLPTM1, SEPTIN5, UNKL, MAGEL2, TMEM132E, DUSP8, TINCR, ITGA3, GPR19, CORO7, BICD1, CTSA, YWHAB, GABRQ, DCLK1, MAGEE1, OTUB2, ZNF778, MBNL2, SLC25A25, TOMM40, RHNO1, DYRK1B, INSYN1, PVR, SCARF2, HINFP, POLR2C, C10orf88, TSPAN9, DGKH, KCNT1, CNIH2, EPB41L3, ZFP3, ZIK1, PRDM10, CDC50B, INHBC, ST3GAL2, DPY19L2, ARK2N, RAPGEFL1, LMTK3, ABHD12B, KDM2B, SEC61A2, GJD2, TLE5, COCH, ZNF426, BECN1, NGB, SHC3, FRRS1L, BTBD2, HAUS2, RORA, PHYHIPL, PPFIA2, INPP5A, SLX4, MARK2, FAM209B, GRIPAP1, NALCN, CACNG2, CKMT1B, BCR, EIF1AD, LMNTD2, PRPF19, IL11, WNT3, ATRNL1, ZBTB25, NANP, RAI2, APOOL, C20orf203, PABPC1L2A, PDCD7, SCN4A, GCNT1, STK35, CDKN3, UBE2G1, CDIP1, JAG2, SACK1G, CHST15, MAN1B1, LIAT1, ADNP2, ADAM12, IDS
Column: elife-70779-fig8-data2.xlsx-Raw_enrichment_results-Unnamed_371
Caption: of the adjusted p-value of each term. See also Figure 8—source data 1 and **Figure 8—source data 2**  Enrichment results of the genes in the consensus module (colored ‘turquoise’)

Genes (340): KRT222, PIN1, SORD, GNA11, HACD3, WIPF2, RASSF7, CTR9, TOR1A, ATRN, ELFN2, ABCG4, GSE1, TMEM106C, TTC12, CCDC7, PSTK, P4HA3, MMD, CARMIL3, SLC37A1, PKMYT1, CDHR1, SULT2B1, SLC12A6, GRIK1, UNC119, GNB1L, DHRS13, SLC2A11, STOML1, RBBP7, TP53BP1, STK26, CCDC34, KCTD13, PRSS3, IKBKG, TMOD2, ARHGAP20, ZSCAN5B, CLCN7, TRIM9, CRY2, MYO5A, RCOR2, CMTM4, RAE1, DBF4B, TMEM132A, FAM156A, CD99L2, ZNF134, RPH3AL, TSC22D3, AVP, MAP4K2, TMEM191B, LOC102724594, TOMM34, RPS6KA6, ST8SIA5, TEX29, NUDT14, RCCD1, GID4, OAT, CDH13, NDN, PDPK1, CCDC6, OCEL1, SMARCA4, CDH22, CCND2, ADAMTS13, KRABD5, SVIP, SLC6A15, SYT16, SLC47A1, ANKRD29, MPPE1, WDR44, SNAPC2, CBX4, MAP3K10, CIPC, TFE3, KRT81, PSPC1, NECAP1, RAB2B, AP1G2, TANGO2, DGCR2, ATP2A2, ZXDB, KITLG, CORO2A, NUDT15, ZNF626, CHGA, INHBC, DOK4, SIRT4, SLC16A2, UBE2O, CLPTM1, HEY1, PRUNE2, CMAS, MRPS16, RFPL2, GPR19, BMP2, TNFRSF11A, NUP88, NCBP1, KLHL10, PDXK, RALBP1, FBXO10, DDX24, OBI1, MAP1A, MARS1, ARHGAP36, ENOX1, FAM163B, BBC3, PPP1R3F, BAIAP2, RAB6A, B3GNT4, DBH, RRP7A, PTPRA, RAP1GAP2, CDC123, AKAP8, AFG3L2, SLC23A2, BMAL1, ZNF653, SCML2, SYNDIG1, PCSK2, PANX2, TSLIG3B, LARGE1, ZBTB7A, KLK10, CUX2, TMEM97, BAIAP2L2, XPOT, SYN3, UBXN6, ZNF74, ANKRD24, PTPRT, SLC29A2, NOMO3, VSTM5, ZKSCAN2, RAD51D, PARP6, METTL22, EPB41L4B, NUDT21, GEMIN7, EFNB2, AS3MT, NRIP1, MPP2, TSPAN9, SNAP25, SOHLH2, TBC1D13, AP3D1, SLC1A6, AHSA1, TRAP1, APLP2, CDK17, ZNF57, SENP3, FARSA, CST6, VSTM2B, DOK5, C2CD4C, PRMT5, SYT12, GABPB1, CAMK2G, VPS35, CKS2, BCL7A, ANKRD42, RTL5, MGRN1, MAL2, CAMSAP1, TLN2, PFAS, SLC39A9, SACK1G, AHNAK2, PDK2, CKMT1A, STRN3, MTRF1, ULK3, INSYN2A, SIAE, MAGED2, RAP2A, TAB3, WAC, ZNRF1, TM2D3, MEIS2, NCR3LG1, BOLA2, USP35, DEAF1, GFRA1, KIAA0513, KRAS, AJM1, PTGES3L, SPC24, MRM1, CTSF, KNDC1, RAB22A, POLR3A, ZNF562, CALB2, XKR7, ARHGDIA, SAMD10, TMLHE, PAK5, VPS53, SPNS2, CCNY, RHBDL3, TIMM8A, TM6SF1, BTBD6, TRPC5, HRH3, TTC7B, RPRML, GRIN1, CSNK1G2, SSTR2, PKNOX2, SKOR1, PRDM15, TMED8, FOXRED1, ITFG1, CD82, SLC8A3, TMEM200C, INSM1, GALT, IQSEC2, MAGEE1, KRTAP5-1, LRRC37B, C12orf43, PNMA8C, ZNF711, ARMH4, ZFP90, C2CD5, DCAF12L2, CHRNA7, CAPN12, JPT1, SPATA2L, DNMT3B, PI4KA, PNMA3, BICDL1, HTR7, GDPGP1, ATRX, ADGRA1, PTGES2, ASPG, SUCLA2, B4GAT1, MARCHF9, CDT1, ATP9A, GABRB3, STEEP1, SNPH, ARHGEF7, SLC25A15, RBP4, PPP1CA, TBKBP1, AKAP5, GPR179, TP53TG3D, CDKN1B, YARS2, CCDC106, PNMA1, XYLT2, TOMM40, SAFB, CREB3L3, PACS1, ZDHHC13, CACNA1A, GJD2, NAPA, CCDC87, HIPK4, TEX30, GLA, PPP3CB, FASTKD5, KIF21A, CACNG5, SGSM2, PANX1, TCF25, TNK1, PGAP6, FTCD, MINAR1
Column: elife-70779-fig8-data2.xlsx-Raw_enrichment_results-Unnamed_372
Caption: of the adjusted p-value of each term. See also Figure 8—source data 1 and **Figure 8—source data 2**  Enrichment results of the genes in the consensus module (colored ‘turquoise’)

Genes (340): IPO5, CDKL5, CELF6, ZNF714, GATD3, TFF3, PANX1, UNC45A, ENTPD6, MAPK6, TOX4, CDC6, SYNDIG1, TP53RK, CDS2, PPME1, SPMIP5, NPAS4, FGD1, B3GNT4, XK, SKA3, ISLR2, SPRED1, PHF24, CALR, CNNM2, VAPB, METTL1, ANKEF1, RANGRF, LIAT1, SOX1, WDR44, GLA, VWCE, CKMT1B, CUL2, RBM11, CCDC87, P2RX5, NRGN, SLC35G1, GIT1, GNG2, C16orf95, UBE2R2, NOG, RHBDL3, TTC39C, NLGN2, DBH, CCSER2, GABRA3, TLE5, NANS, TMEM250, SAMD14, BRD3OS, FAM234B, MRPL10, RNF208, ARMCX1, OCRL, NKRF, KRT17, NHS, MOAP1, PIGS, NECAB2, PNMA8B, TBC1D16, DUOX2, SLC7A8, AMER1, EIF4G2, ADISSP, ACLY, ST8SIA2, AP3D1, TPD52, EIF5AL1, DNAAF9, USP25, GATC, PGM2L1, CAMKK2, SCG5, PNMA6A, PDXP, RAB35, WDR4, MC1R, HDX, CEP76, WIZ, VPS33A, RPS6KA5, FXR2, KIF11, BTBD6, SOCS7, ZG16B, PHLPP2, NARS2, ARVCF, ZNF365, ADAM11, FRMPD1, SNRPN, METTL15, GRK2, PHKB, APAF1, SYP, CCNA1, CORO2B, ZCCHC2, DBP, PLEKHD1, JSRP1, KITLG, DEAF1, RRAD, PRMT8, FDX2, PGK1, OTUB1, EPS8L2, GSKIP, TBKBP1, GLYR1, NUDT4, ALKBH5, ZSWIM4, ECSIT, PIP4K2C, DIRAS2, GGA3, VWA8, ME3, SPTBN2, SHC2, DNM1, PTPN3, COG1, ZNF48, MAP2K1, ADAMTS8, SLC2A13, NRXN3, TOM1, GAL3ST3, CTXN1, CYGB, MYZAP, TM7SF3, ZNF653, OPRL1, SAMD15, ZNF267, PABPC1L2B, FAM219B, ARHGAP28, ENTREP2, CRIP2, HSD11B1L, SNAP29, RBBP9, PGRMC1, ZNF551, EFNB2, TEX29, BRAP, UPB1, FAHD1, ZSCAN5A, KCNJ4, CDIN1, BTBD2, OGFOD1, FBXO31, CDH3, DRD2, C19orf12, PGAP6, CELF5, SULT1A4, DENND6B, MED6, CDKN1B, CAMK1D, RASGRP1, MAGEH1, UBOX5, CPNE6, IFITM10, CACNG4, NKX1-2, FBXW5, SP6, PSMD11, PKP2, MTHFD1, SCARF2, MPP1, CLDN6, ARNT2, PLCB1, ACSL4, CABLES2, PPTC7, PMEPA1, DMXL2, AP4S1, HNRNPL, PPIP5K1, SERP2, RUNDC1, NECAB3, HS3ST4, CAMK2G, SULF2, B9D1, TPM1, RASD2, TBC1D10C, NALF1, VAPA, SPTB, STT3A, ANKRD24, GGNBP2, VSIG10L, TRMT2B, ACACA, SRSF6, SLC8A2, KRT8, SYN3, SLC29A2, CLTCL1, ARPP19, AP3M1, TMEM179, TIRAP, TUBGCP2, KNDC1, TSPYL2, TIAM1, NELL1, KCNJ11, SPTBN4, TTC9B, TBC1D30, CBLN4, KLC2, C2CD5, ZNF592, DCT, SIK2, NUDT15, CLPTM1, KLHL22, PPP1R37, ZNF248, HDAC5, WFDC2, USP20, CHST15, ZSWIM9, LIN52, SMIM17, ZNF778, MYADML2, ISM1, HPRT1, DGCR6, ABAT, PTPRE, USP22, GABBR2, TSPAN18, EPN3, VPS13A, GEMIN4, ASB8, PCNT, USP2, ZDHHC22, PIN1, ZFP64, CHM, RPAIN, KRAS, INHBE, PIGQ, CCN3, DOLK, AKAP8, STK26, FANCA, FKBP1A, DACT1, MAPK8IP1, RLIM, FSD1, PVALEF, KATNB1, ALOX15, JAG2, SHD, KREMEN2, WDR76, VMA12, RAB3D, FNDC3A, TIPE1, M6PR, KBTBD6, KCNA4, BABAM1, AFG3L2, SLC2A6, ADCY9, NDUFA9, LEO1, LPCAT4, CTIF, BTBD10, TTLL1, SESN3, TRO, ADAT1, ORC6, PPP2R5B, NUDT10, MNT, TM9SF4, GEMIN7
Column: elife-70779-fig8-data2.xlsx-Raw_enrichment_results-Unnamed_373
Caption: of the adjusted p-value of each term. See also Figure 8—source data 1 and **Figure 8—source data 2**  Enrichment results of the genes in the consensus module (colored ‘turquoise’)

Genes (330): ANO5, NUDT11, AP3M1, SBF1, EFTUD2, GNAS, SNAP25, DGKZ, RNF24, CEMIP, CCDC3, ZW10, CES4A, NPTXR, ZNF503, PKNOX2, MAN1B1, RBM23, KRT18, RCN1, PVALB, TLE4, GRIN2B, TMEM186, TM7SF3, PRC1, CCDC177, PYGB, ZFP28, FDXACB1, GALC, GOLGA2, PITPNM1, GPR107, ZNF544, EPOP, CFAP410, GRIK4, SCARF2, SIRT4, AP3D1, ZNF689, CORO7, KANSL2, MAZ, SPTBN2, LONP1, SLC25A15, SUCLA2, BICDL2, LINGO3, ABRAXAS2, KCNJ12, CCNE1, MAP1LC3A, OTUB2, GNA11, ARIH1, TANGO2, KCNB1, CEP170B, MAGED2, NUDT14, TMEM255A, AHSA1, GNPNAT1, WDR76, PITPNM3, TMEM63C, DNAJB5, UBAP2, NDEL1, SPIN3, BMP4, ALPK3, KCNA4, ZNF28, HPRT1, TSLIG3B, RASD2, ATRN, SLC26A11, PTPRS, FAM234B, ANKRD13D, RNF112, FSCN2, SEZ6L, OPCML, PEG3, WIZ, APOOL, CYSRT1, CNIH2, P4HA3, ASIC2, TLL2, NPAS4, GPR68, ATP23, CPNE7, REXO5, CYP1A1, EXOSC3, TMEM121B, SPTLC1, LIG4, CDCA5, RBM11, CRIP2, FLYWCH1, MFSD11, GJD2, ZNF208, CAMKK1, SPTBN4, NUMBL, POLR2A, EIF2AK4, MAPK6, SARM1, CCNY, DGKE, PPP1R3E, STIP1, STK24, DENR, EGR2, SLC37A1, NUDT4, ZNF385C, PELI3, FASTKD5, NSDHL, GPR83, NR4A3, ARMCX3, NKPD1, TANGO6, MARS1, ANKS1B, HYLS1, MBD2, HCN2, DEF8, RAB37, COX11, ZNF441, SHF, RNF34, MRPL10, GALNT18, AP5S1, SEH1L, ECPAS, IMPA1, VAT1L, JPH3, GCAT, DLEU7, HROB, PNPO, PSMD11, LYSMD2, HDIP1, TP53TG3D, SF3B2, CHODL, MOSPD1, HUNK, SBK1, CARM1, ABCC8, PARP11, BCL2L10, DGKH, RAB40C, ZCCHC12, RAP1GAP2, HSDL1, FNDC3A, EFNB3, RAD23A, GNAL, PTPRM, LRRC10B, CNTN1, EPS15L1, ALDH1A2, KIF21A, SLC6A4, RAB15, EBF3, NTN4, FAM209B, WDR5, MEIS2, TTC9, ARHGAP36, PKMYT1, CORO2A, GABRB3, SEC16A, PI4KA, DCAF11, USB1, NUTM2B, FAM174B, CHRNA4, DAAM1, TMX3, NRIP1, CABP1, MPND, ACOT8, ZNF821, KIF3B, MFSD12, GALNT8, VAT1, VRK1, EPS8L2, GATD1, TUBGCP2, GRIN2D, GEMIN7, TEDC1, CTSD, TMEM143, GNG7, SACK1G, PLCB4, HSPA12A, TP53I11, EXOC6, ZWILCH, RBFOX1, SNCG, CSNK1G1, L3MBTL1, VPS33A, PABPC1L2A, VPS53, COPB1, DUOX2, ZBTB25, PTPA, PPP1R3F, FSD1, NEXMIF, ZNF521, SPIRE2, GRB2, SLC7A4, FBXO27, CHRNA7, XYLT2, RPP25, SEPTIN6, DACT3, RABGGTA, ACLY, MAGEH1, PLPPR2, SLC12A6, CALY, MEIOB, DGCR2, DYNLT3, GLOD4, RAB22A, TSHZ2, OAT, CHRDL2, ENTPD6, TBC1D31, PDHA1, SRP54, MINK1, PHOSPHO1, SOX1, ABHD8, BCAT1, LONP2, SYNDIG1L, NOTUM, FBXO31, P2RX6, TENM4, ARMCX2, MCAT, WIF1, DHRS11, GABARAPL1, PJA1, BRAP, PPP1R9B, HECTD4, TOP6BL, ARL2BP, PKNOX1, SIRPA, KBTBD7, TRMT6, DIAPH2, INA, FLOT2, TADA2A, SHD, ADAMTS10, PALM3, CACNG1, FGF9, ZNF25, SEC23B, ADAMTSL2, TRPC6, F7, NAALAD2, CKMT1A, CA11, SHFL, HS6ST3, PNCK, MACROD2, PIGQ, BRCC3, MED21, DCX, LARGE1
Column: elife-70779-fig8-data2.xlsx-Raw_enrichment_results-Unnamed_374
Caption: of the adjusted p-value of each term. See also Figure 8—source data 1 and **Figure 8—source data 2**  Enrichment results of the genes in the consensus module (colored ‘turquoise’)

Genes (338): MMD, CDT1, PRKACA, ZNF324B, INSM1, MAGED4B, CYTH2, SLC9A6, TRPM2, KCNC1, TUBA8, GINS1, MACROD2, CHORDC1, NCS1, TMEM65, SYT7, NTRK3, PDZD9, DCAF10, AHNAK2, NONO, KCTD1, RAE1, KCNH4, KIF5A, MED21, TRIM69, ZNF878, ENOX1, CDKN3, HAS3, YIPF2, PDZD4, PIP4K2B, PMEPA1, FAM163B, SENP3, ZNF711, RPH3A, MPND, ZNF503, MTRF1, CATSPERZ, ZNF385C, KREMEN2, SLC12A6, EVPL, BLTP3B, UPF3B, MYO16, DENR, DNAJC25, SLC25A41, PACS1, C17orf107, FASN, NGB, UBQLN2, NKX1-2, CLTCL1, BORCS5, PPHLN1, NBR1, ZNF248, KCNA1, SPATA2, GNB5, H4C16, NUDT10, URB1, FSD1, MAP3K9, ACBD4, CBX6, UNC119B, SYTL2, CPAP, PYGB, DHRS13, NRXN3, NXPH3, LRFN1, CACNA1G, NOP9, NACC1, DPP3, KRAS, GSG1, ATP6AP2, NOP56, SLC9A5, CCND2, DISP2, BLOC1S3, NUDT15, GGT7, PKNOX1, SPRN, STEEP1, CAMKK1, MPPED1, AMDHD1, SLC10A5, GPX2, OPTN, ZNF470, ZNF554, RAB27B, EDN3, BCL11B, ZSWIM3, MAPK8IP2, TUBB4B, CEP126, LEO1, CDK5R1, SLC2A13, TM9SF3, SPRED1, TM9SF2, AMBRA1, THOP1, SLC8A3, VPS33B, C11orf71, UNC119, PRMT5, CBLN2, LTBP2, ZNF559-ZNF177, PGS1, ESCO1, GABRA5, STK26, CDIP1, SULT1A2, STRN4, ARMCX2, SYNGR3, SLC25A22, MAGEH1, ABCB9, ZNF468, ARHGDIA, ZNF519, KLHL22, FRMD3, TRMT2B, XRRA1, KIAA0753, ZNF213, SC5D, SNAP29, DCAF12L2, BMP2, CCDC88C, MRM3, VAPA, RNF24, C19orf73, RAB40C, VPS35, SYT12, TCF25, MRM1, COL5A1, PGM2L1, ZNF69, STT3A, UBAP1, ZNF74, VPS26B, KCNAB3, LTBP4, NUTM2E, GLG1, PMM2, LCTL, PDZD8, SH3KBP1, PELI3, TP53AIP1, ICAM5, ZNF549, SPATA7, CACNB3, CMIP, DDA1, SLC35E1, KCNMA1, SEC23B, CYP2A6, LONP2, KCNQ2, CALY, ELAVL3, EIF3L, DDX25, CDC25B, IGFBP6, GRIN1, IARS1, INTS6, MATK, RHBDL1, RASD2, SESN3, TCP11L1, TMEM191C, GEMIN4, CDADC1, U2AF1, TRMT6, JKAMP, PITPNB, FADS6, EIF2S1, TRUB2, TUNAR, PCDH19, BEX1, SOCS7, UBXN6, F7, NIPA2, GRIP1, PIF1, BCO2, MYH10, PIP5K1C, BBS4, CHIC1, VCP, RORA, ANKRD54, NRIP1, INSM2, LPCAT4, TPM1, ANKEF1, IPO4, UBE2Z, PRDM11, SPIN3, ABAT, B4GALT5, JPH3, ATG13, ARL14EP, DBNDD1, FGF22, PNMA3, PRR15L, SLC22A17, SLC47A1, ADAD2, NOS2, OXGR1, VSTM2B, PIWIL4, ZNF25, MMP15, SPATA2L, SPIN2B, ATP2A3, DIPK1B, SLC16A7, TLNRD1, PDCD11, CBLN1, KLHL13, PPP1CA, PDXP, CALCA, AFG3L2, MLLT1, RASGRP1, TMSB15A, DCUN1D2, C20orf203, SYNGR4, MEIS2, SP6, PSMD12, ASB6, KBTBD6, LYSMD4, CIAPIN1, TOP6BL, ATP6V0A1, FANCF, TMEM132E, STX17, TMLHE, NTN4, CDIPT, HECTD4, KLLN, TMUB2, GABBR2, NCAM2, BTBD6, VPS51, CYP26A1, ZNF33A, AKAP1, LINGO3, B4GAT1, BMAL2, NRBF2, TCERG1L, TEDC1, MMP21, EPN3, ITFG1, KDM2B, RNF112, UQCC1, PABIR2, HRH3, GATD1, CFAP119, SCAMP5, IRS2, DNAAF9, CSNK2A3, NF1, SLC30A4, GAL, ZDHHC15, LMAN1L, NPTX1, GATC, TSHZ3, TOX2, PHLDA2, GLCE
Column: elife-70779-fig8-data2.xlsx-Raw_enrichment_results-Unnamed_375
Caption: of the adjusted p-value of each term. See also Figure 8—source data 1 and **Figure 8—source data 2**  Enrichment results of the genes in the consensus module (colored ‘turquoise’)

Genes (339): TUBGCP5, CYP46A1, EPOP, LSM14B, TIPE1, ATRN, TMPRSS9, NXPH3, SPATA2, CA10, CHM, ARHGEF7, CBX7, BMAL2, CPNE7, FKRP, SVIP, AP5S1, ARHGAP32, POLD3, H4C16, WFDC1, PPFIA3, UBE2G1, PKMYT1, PDCD7, GJD2, SCARF2, EPX, SNAP29, EIF1AX, RNF113A, ATP7B, AAGAB, LASP1, ZNF33B, NR4A3, FXR2, MGRN1, H2AJ, LRRK2, AP2A2, RALGAPA1, CPLX3, SYT13, MAP7D2, ZNF653, SLC27A4, ZXDB, SLC25A41, DBH, TMEM191B, PCCA, GABRG3, TIGAR, CYP2A7, UNC13B, ANKRD27, NETO1, RNF6, UBL4A, ZNF263, HAPSTR1, USP7, PNPO, GPRASP1, MC1R, ASB7, USP51, FBXO22, ZNF25, CAMTA2, NANP, ZNF416, MAPK6, PMEPA1, SUMO3, AKAP10, CSTF3, SARM1, CDH2, LRRC37B, TIMM29, DGKH, SLC16A8, ATOH7, SORD, KPNA3, CDON, GMPR2, PIN1, WDR44, TIGD7, DUSP14, MAFG, HSPA14, GCH1, SLC12A5, WDHD1, GID8, ADRA1D, ATP2B3, ZNF324, DRD2, PRKCG, ZFR2, BCAS4, SNAP25, TBC1D10C, GPHN, UBQLN1, YEATS4, CYTH2, KBTBD7, GALR2, SLC16A2, ZDHHC24, ALDH1B1, KLC2, TOR1A, ACYP1, ZNF554, PIP4K2C, SORL1, LDOC1, RAP2A, LCN15, PALM, DET1, KPNA2, SLC29A2, SHANK3, EEF1A2, ST8SIA3, TMEM35A, SEPTIN5, SLIT1, PLCB1, P2RX6, CREBL2, NAPB, PTPRA, USP47, GRK2, TSLIG3B, SPRED1, DUOX2, PRKACA, DNMT3B, DTX1, CHTF8, ZNF33A, NKRF, SEZ6, INVS, CACUL1, CENPP, ADAM20, CKAP5, GAS6, CTXN2, CFAP20, JPT1, GTPBP3, KCTD4, ATG13, TAFA2, CRIP2, LRRC36, LMTK3, GSS, ATP2A3, DGKE, PDE1B, THYN1, ESRRA, ZGLP1, RRM1, MARK4, CCDC62, ZNF668, OLFM1, CASK, IRS2, MATK, ADGRL1, SPAG4, POLR2C, CNTN5, RMC1, POLR3A, SERGEF, MOSPD1, SBNO1, FNDC3A, EEF2K, DOC2B, ME3, NUDT11, RNF208, UROS, PNPLA3, HES7, N4BP1, RHOF, CDH24, DPP3, ATRX, KCNH4, ATP6V0A1, MYO5A, AMDHD1, TMEM229B, ZNF878, BAHD1, COASY, SPPL3, TPBGL, SPRN, FAM222B, CEND1, INSC, GALC, GLOD4, SPOP, RAB40B, MPND, KCNMA1, MED26, TIMP2, SPRY3, CTU2, UBXN6, MAGEE2, ZFAND1, NSMF, CYP2E1, PHKB, DHPS, SLC25A23, UBE2L3, ARID3C, TIMM50, SESN3, ATXN7L3, VAMP1, NR2E3, NECAB2, APP, SMIM17, GINS1, AP1G2, HPRT1, JAG2, ZNF830, DOC2A, CRK, DAGLA, ANXA11, WDR24, C14orf132, TMEM132E, PRICKLE1, TESMIN, RCVRN, NUMBL, PANK1, LOC122526780, CSTF2, SYT12, PKIG, ST8SIA2, ACTR6, GPR173, ADAMTS5, DDX54, NYNRIN, TTC8, SULT1A1, LGMN, VSTM5, FANCA, TMX4, MSANTD4, EXOC3L2, CACNA1G, HCN4, RTN1, LPCAT4, HDIP1, CADM1, RAB9B, GATD3, SS18L1, SYNJ1, ZNF556, FOXRED2, HEXIM2, NAPG, CAPN1, RPTOR, HMCN2, AMER1, MAPK1, C19orf12, ABRAXAS2, CABP1, CALHM1, TMED8, RBP4, RGS6, SEH1L, RNF139, RRP1B, SLC47A1, RAB26, KLHL42, CDK17, GNG10, ZFP1, DNAJC24, UTP14A, TM7SF3, PCSK2, ESCO1, NFE2L1, CA12, FKBP11, ARL4D, KREMEN1, PPP2R2D, ACRV1, RPGRIP1L, FSIP1, EIF3L, NIPA2, ADPRHL1, SLC24A3, MEX3B
Column: elife-70779-fig8-data2.xlsx-Raw_enrichment_results-Unnamed_376
Caption: of the adjusted p-value of each term. See also Figure 8—source data 1 and **Figure 8—source data 2**  Enrichment results of the genes in the consensus module (colored ‘turquoise’)

Genes (330): NMT2, FBXL16, CDC25B, RPUSD4, UNC13C, TDRD12, GPRASP2, CCNE1, TNPO2, ADNP, MYRFL, KCNB1, WNK2, USP22, UGCG, BAIAP2, TIGD3, C1GALT1C1, LIG3, ULK3, SS18L1, QTGAL, PEG3, RNMT, ZW10, CCDC87, NT5DC3, CDHR1, CRB3, RMC1, SOHLH1, KAT7, PGK1, B4GALT6, BRMS1L, NUDT14, UQCC1, H2AJ, EIF1AX, SLC7A8, CCDC34, AKAP10, RNF113A, PUS7L, PRNP, FHIP1B, RBFOX3, ARHGAP35, FOSB, PAK5, ZNF441, ZNF556, STK26, MICAL2, FDX2, ARPP19, PRSS8, INSM1, G6PD, COX11, PPM1H, CBLN1, SLC25A22, GRK2, VWA8, DGCR6, ZFR2, FBXO3, GNB5, RIMS4, RASGRP1, IPO5, IFNAR1, SAMD15, JPH4, SPATA2L, RETREG3, AP1B1, AKAP8, HYLS1, MUC6, KIF20B, GNAL, SUCLA2, DLEU7, CYSRT1, PLPPR3, MMP21, AFF2, RPS6KA4, TMEM184B, SLC9A6, RCN1, IGHMBP2, PLCXD1, B3GNT4, ARHGDIG, SLITRK4, TMSB15A, ADAM12, PNPLA7, TMEM35A, TBC1D3L, SLC9A7, AVP, TM9SF4, DEF8, SLC35C1, CFAP410, ESRRB, SLC25A23, CHORDC1, SHBG, SLX9, NANP, FMNL1, GNG7, ZNF587B, CNIH2, LDHC, ARHGEF7, ZXDB, RHOT1, NONO, YPEL1, SLC25A16, CSTPP1, CCDC183, FTO, B9D2, WDHD1, SHFL, DDX55, GPR19, PNCK, MESP1, RADX, DPYSL4, POLR3A, EIF2S1, GAS7, POLR3E, EIF5AL1, ASGR1, PTHLH, TMEM38A, GDPD5, FGF14, DCAF4, ZDHHC24, NDRG3, NCR3LG1, CDT1, UBASH3B, CHGA, FAM174B, GGA3, ELK3, FEN1, IFFO1, SLC1A6, UBE2G1, PI4KA, CDK8, BCAS4, SPIRE2, EFL1, DYRK1B, MED6, NEXMIF, HERC1, TUBGCP5, PFAS, KLHL42, CASKIN1, SYNGR1, MBOAT7, EIF3C, CAMKK2, RAB22A, ANKRD13D, STX17, ARSG, BCR, NMT1, BABAM1, FBXO34, ATRX, SLC17A7, RMI1, HSD11B2, ARHGEF25, STMN3, NEURL1, GSKIP, TMEFF1, PPP1R1A, ARHGEF9, DDX54, SHF, NOTUM, LHB, ZNF33B, EIF3A, DCUN1D2, AKAP1, APBA2, PSMC1, CDIN1, DUT, KBTBD3, PRDM10, DEGS2, MRM3, GNB1L, C12orf43, SLC43A2, SLC30A4, KPNA3, ARF3, AKAP11, SOX1, PTPRS, KCNJ4, GPR176, GLYR1, NFE2L1, ARG2, RPUSD2, SYCE1, EGLN2, ZNF174, DIAPH2, PGAP3, SMARCA4, KCTD17, GALT, SENP8, MAPK3, PRPSAP1, LASP1, IGFBPL1, GINS3, UBXN6, SQLE, BTBD3, ARMCX1, SNX16, WDR5, TGM1, TMEM266, PITPNM1, DOK4, ABCB9, KCNQ2, ZFP3, SAMM50, FRAT1, CYP2E1, TSLIG3B, PGRMC1, UTP4, HUNK, NETO2, PANX1, CNKSR2, UNC119, MEAK7, GJD2, NMRK2, NPTN, FLOT2, CHRDL2, PTGR3, P2RX6, CLDN6, GNA11, NPAS4, BMAL2, UNC13A, ZPR1, ZWILCH, PRICKLE1, SPATA7, MAGEL2, CNTN5, GRIN2A, PANK2, STXBP6, ASS1, WBP11, CHAMP1, AIRE, SIX4, NPTXR, MAP1LC3A, OR2C1, GRP, POLR1G, FERRY3, ADORA2A, ACAD8, SLC35G1, APAF1, PABIR2, ALG11, ZNF563, DUSP3, USP20, SPNS2, BMS1, NIPA2, GLE1, ZBTB45, GIT1, TIPE1, RITA1, TSPYL2, ADAMTS5, NLE1, MTMR4, SYNDIG1, SLC38A8, GSPT2, TTC39C, UBE2Z, RPH3AL, CDYL2, RUSC2, TRPC6
Column: elife-70779-fig8-data2.xlsx-Raw_enrichment_results-Unnamed_377
Caption: of the adjusted p-value of each term. See also Figure 8—source data 1 and **Figure 8—source data 2**  Enrichment results of the genes in the consensus module (colored ‘turquoise’)

Paper: PMC9005191 (part 41 of 167)
